Paper: PMC13667019
Source: Rummagene, which extracts columns of genes from supplementary tables. Genes are given as human symbols even where the study used another organism, and not in the table's order.

Column: v1.xml-Table_1-Code; v1.xml-Table_6-Code
Genes (5): FUT1 OCA2 PLEKHM1 TBXT TEAD1
